Gene lists read by software from the paper's tables and supplementary files (Rummagene). Names were converted to human gene symbols, whatever the organism studied; row order is not kept.

Genes (23): BRD4, CAT, CPSF6, CWC22, DDIT3, DHX9, DICER1, EIF4A3, HDAC3, HIF1A, NFE2L2, NRL, OGG1, RAB11A, RAB8A, REEP6, RNASEH1, SF3B1, SIRT1, SOD2, THOC1, TULP1, XRN2
Column: iovs-67-2-20.nxml-Table_3-Unnamed_0

Genes (7): ACTB, BRD4, CPSF6, NRL, RPGR, THOC1, XRN2
Column: iovs-67-2-20_s003.pdf-0-Antigen

Paper: PMC12889176
